Paper: PMC3464383
Gene lists read by software from the paper's tables and supplementary files (Rummagene). Names were converted to human gene symbols, whatever the organism studied; row order is not kept.

Column: 406_2012_306_MOESM1_ESM.xls-Tabelle1-Sequence_name
Caption: Supplementary material 1 (XLS 94 kb)
Genes (355): ABCC5, ABCC8, ACBD4, ACOX2, ACP6, ACVR1B, ADAM19, ADCY6, ADGRL2, ADGRV1, ADPRS, AGO1, AK1, AK4, AMFR, ANKRD37, APBB3, APLP2, ARIH2, ARL14EP, ARL6IP4, ASAP2, ASXL2, ATP2B4, ATP8B2, ATPAF2, AXIN2, BCAN, BCL2, BICD1, BRINP2, BTBD7, BTBD8, BTNL9, C1orf21, C6orf136, CABP1, CACNA1E, CACNA2D2, CAMK2D, CASP9, CBFA2T2, CCAR2, CCDC24, CDC14B, CDK5RAP3, CEL, CFAP70, CFAP91, CLDN15, CNOT6, COL16A1, COL7A1, COQ6, COQ9, COX20, CRB1, CRELD1, CSNK1G1, CSNK2A2, CTBP1, DARS2, DAZAP1, DCLRE1A, DCX, DDX17, DDX46, DELE1, DET1, DFFB, DGKQ, DHX40, DIDO1, DNAH7, DNAI4, DOK4, DPP10, DPT, DRC4, DST, DUSP18, DUT, DZANK1, DZIP3, EDNRB, EIF2B5, EMX1, EMX2, ENO3, ENOX1, ENTREP3, ERP44, EXOC2, EXOSC10, EXOSC5, EXT2, FAM120B, FAM171A1, FAM193A, FARP1, FBXO27, FLRT2, FLRT3, FNBP1L, FOXJ1, FOXRED1, FRMPD1, FRS3, FTCD, FZD7, GAL3ST3, GALK2, GALT, GAPVD1, GARNL3, GATB, GC, GEMIN8, GFPT2, GGA2, GIGYF2, GLRX3, GPBP1L1, GPD1L, GSDMB, HDAC8, HIC2, HIF1AN, HMCES, HMGN5, IFT140, IFT172, IFT20, IFT38, INSM2, INTS15, INTS2, INTS3, IPO8, IPO9, ITSN1, JAG2, KBTBD12, KCNIP3, KCNT1, KDM3B, KDM5B, KIAA0930, KIFC2, KLHDC3, KLHL26, KMT2C, KMT5C, KYAT1, L3MBTL2, LARS2, LHX2, LIN28B, LMAN2L, LRCH1, LRCH4, LRP1B, LRRC61, LRRIQ1, LRSAM1, LSAMP, LTBP3, LYPLA2, MAP6, MARK1, MBTPS1, MEIS2, METTL27, MGLL, MIGA2, MINK1, MOXD1, MRAS, MRPL43, MST1, MTAP, MTFR1L, MTG1, MTX1, MUTYH, MYO15A, MZF1, NAA10, NAALAD2, NCOA5, NDST1, NDUFA8, NEK1, NEK4, NEURL2, NEUROG2, NME6, NR2C2, NR2F6, NSD3, NUB1, NUMA1, NUTF2, NVL, OGT, OSBPL7, PAGR1, PAN2, PBX4, PCNX2, PDLIM5, PELI2, PFAS, PFKFB2, PHC1, PHF1, PIAS1, PKD1, PLEKHA6, PLXDC1, PLXNA3, POGZ, POLE, POLH, POLN, PPOX, PPP2R1B, PRKD1, PRPSAP1, PSD3, PTGR3, PUDP, QTRT1, RAB26, RAB30, RAB40A, RAB6B, RAB9B, RAI2, RANBP10, RAVER2, RBL2, RBM4B, RBM6, RCOR2, REPIN1, RERE, RFPL2, RFWD3, RFX7, RIMS3, RNF123, RNF182, RNF207, RORA, RPAP1, RPAP2, RYR3, SAFB2, SAYSD1, SBK1, SCAF4, SETD2, SETD6, SEZ6L2, SGCD, SGSM2, SHROOM3, SIX4, SLC14A1, SLC37A1, SLC39A11, SLC7A9, SLITRK2, SNRNP70, SNX27, SOX12, SOX15, SOX5, SPACA9, SPAG5, SPATA33, SPEG, SPTBN4, SSPN, STH, STOX1, STX16, STX2, SUGP2, TAF4, TBC1D22B, TBC1D31, TCHP, THRA, TLCD3B, TLE1, TMEM184B, TMEM25, TMEM254, TMEM47, TMEM74, TOX, TRIM29, TRIM41, TRIM52, TRIO, TRPV1, TSC1, TSEN2, TSHZ1, TSNAXIP1, TTC17, TUBA8, UBE2J1, UBE2Q1, UBR4, UNC13B, URB2, USP21, VAV3, VPS39, VWA8, WASF3, WDR27, WDR33, WDR4, WDR5, WDR6, WNK2, WRAP73, ZBTB17, ZCCHC14, ZCCHC3, ZFP3, ZFP82, ZMYM3, ZNF134, ZNF169, ZNF200, ZNF285, ZNF319, ZNF337, ZNF350, ZNF37A, ZNF438, ZNF491, ZNF511, ZNF514, ZNF573, ZNF599, ZNF605, ZNF616, ZNF696, ZWINT

Column: 406_2012_Article_306.nxml--Gene_ID
Caption: tests. In the pair-wise tests, 5 genes were significant. Two of them (DCTN6 and TPM**3**)  QRT-PCR results showing significantly regulated structural genes (bold) and genes that did not quite reach significance levelSTX12MTMR2SYT6DCTN6TPM3LAMC3MFAP4KIFC2 upTUBA8 upFLJ12056MGC16703 upCOL4A1PLEKMYL6
Genes (20): CDH15, CNTNAP4, COL15A1, COL4A1, DCTN6, KRT73, LAMC3, MFAP4, MTMR2, MYL6, MYO1F, PHLDA1, PLEK, PLEKHA8, STX11, STX12, SV2C, SYT6, TNNC1, TPM3

Column: 406_2012_Article_306.nxml--Gene_ID_1
Genes (12): COL16A1, FLRT2, KIFC2, MAP6, MYO15A, PLEKHA6, PLXDC1, PLXNA3, SPTBN4, STX16, TRPV1, TUBA8

Column: 406_2012_Article_306.nxml--Gene_symbol; 406_2012_Article_306.nxml--Gene_symbol_1
Genes (5): CNTNAP4, DCTN6, MFAP4, PLEK, TPM3

Column: 406_2012_Article_306.nxml--Gene_symbol_2
Genes (5): COL4A1, LAMC3, MFAP4, MYL6, PLEK

Column: 406_2012_306_MOESM2_ESM.xls-Tabelle1-Sequence_name
Caption: Supplementary material 2 (XLS 85 kb)
Genes (350): ABCA2, ABHD5, ACVR1, ACYP2, ADAP2, ADCY7, ADORA3, AIF1, ALCAM, ALDH3A1, ALG5, ALPK2, APBB1IP, APOBEC3F, APOL1, ARHGAP15, ARHGAP9, ARHGDIB, ARL14, ARL5B, ARPC2, ASGR2, ATG7, ATOX1, ATP1B3, ATRN, B2M, B3GALT4, BATF3, BDNF, BMP6, BPIFA3, BTG3, C10orf71, C7, CACNA2D4, CAPZB, CCDC15, CCL2, CCL3, CCL8, CCN1, CCR1, CD1D, CD209, CD2BP2, CD300C, CD36, CD37, CD55, CD68, CD74, CD84, CDH15, CDKN1A, CEACAM1, CFD, CH25H, CHI3L1, CKS1B, CLIC4, CMTM3, CMTM7, CNTNAP4, COL15A1, COL4A1, COL6A3, COLQ, COTL1, CPVL, CPXM1, CREG1, CRYBB1, CSNK2B, CTHRC1, CTSC, CXCL8, CYBA, CYBB, CYGB, CYP1B1, CYTH4, DAB2, DCN, DCSTAMP, DCTN6, DDIT3, DDOST, DDX21, DENND1A, DENND2D, DNAJB11, DOCK2, DSG1, DUSP1, DUSP5, EIF1AY, EIF3D, EIF3H, EIF4A1, EIF4A3, EIF4E2, ELL2, EMP1, ENG, FBP1, FBXO25, FDPS, FIBP, FIGLA, FIS1, FNDC3B, FOLR2, FPR1, FXYD4, FYB1, GAD1, GADD45B, GDF2, GGT7, GMFG, GMPPB, GMPS, GNAT1, GPR15, GPR183, GPR3, GPR34, GPX1, GPX3, GSDMA, GTF2H2, GYPC, H2BC12, HAP1, HBEGF, HCK, HCST, HIPK3, HLA-B, HLA-DOA, HLA-DPA1, HLA-DRB3, HNMT, HRH2, HS3ST3A1, ID1, IFI16, IFI30, IFITM5, IFNAR2, IL17F, IL1A, IL1B, IL1RAP, IL32, IMPDH2, INPP5F, IQGAP3, IRAK1, ITGA1, ITGA5, ITGAE, ITGAM, ITGBL1, ITIH2, JUN, KCNMB4, KDELR2, KDELR3, KEAP1, KLF6, KLK1, KLRF1, KRT73, KYAT3, LAMC3, LAP3, LARP1B, LARP6, LCP1, LCP2, LEAP2, LENG1, LIMS1, LMO2, LPAR6, LPL, LRP6, LRRC25, LRRC71, LST1, LTC4S, LUM, LY86, LYVE1, MAD2L2, MAFB, MAFF, MAPKAPK5, MESD, METTL1, MFAP4, MFSD1, MGAM, MGAT4A, MNDA, MS4A7, MTFMT, MTHFD2, MTMR2, MYC, MYL5, MYL6, MYO1F, N4BP2L2, NABP1, NCF2, NFASC, NIBAN1, NKAIN1, NLRP9, NOCT, NRROS, NUDT1, OAS1, OLFML3, OR2A14, OR8D1, OTULINL, P2RY13, PAOX, PAPPA, PARL, PAWR, PCK2, PDCD1LG2, PDPN, PFN1, PHLDA1, PICALM, PILRA, PLA2G2E, PLEK, PLEKHA8, PLSCR1, PMM2, POLD4, POLR3G, POMP, PPP1R17, PPP6C, PRKAB2, PRTN3, PRXL2C, PSME1, PSTPIP2, PTGER4, PTPN6, PTPRC, PTPRG, PUM3, PYGL, R3HDM4, RAB25, RAB27A, RAB42, RABGAP1L, RARRES1, RARS1, RASIP1, RASSF1, RBM3, RBMXL1, RECQL, REG3G, RELB, RGS10, RGS16, RPF2, RPN1, RPP40, RRM1, S100A11, S100A3, S1PR3, SAMSN1, SARNP, SAT1, SCNN1A, SEMA5A, SH2B3, SH3BP1, SH3GLB1, SHC1, SLA, SLC10A1, SLC11A1, SLC1A5, SLC7A7, SNRPB, SOD2, SOX30, SPI1, SRPX2, SSR1, SSR4, ST6GAL1, ST6GALNAC3, ST8SIA2, STAB1, STX11, STX12, SUSD6, SV2C, SVIL, SYNM, SYT6, TAP2, TGFBI, THAP3, THBS1, THBS2, TIMP1, TMBIM4, TMCO2, TMEM52B, TMSB4Y, TNFAIP6, TNFSF13B, TNNC1, TPM3, TREM2, TRIOBP, TRIP12, TSC22D1, TTC12, TXNDC5, TYROBP, UCHL3, VMP1, VRK3, WDR1, WNK4, XBP1, XPA, ZFP36, ZNF143, ZPR1, ZSCAN4
